Paper: PMC9014106
Source: Rummagene, which extracts columns of genes from supplementary tables. Genes are given as human symbols even where the study used another organism, and not in the table's order.

Column: jitc-2022-004527supp003.xls-MYC_TARGET_V2-Ensembl_gene_id; jitc-2022-004527supp003.xls-MYC_TARGET_V2-GeneIdentifier
Genes (12): EXOSC5, MAP3K6, MCM4, NOLC1, NOP16, PPRC1, PUS1, RABEPK, RRP12, SORD, SUPV3L1, WDR43

Column: jitc-2022-004527supp003.xls-HYPOXIA-Ensembl_gene_id; jitc-2022-004527supp003.xls-HYPOXIA-GeneIdentifier
Genes (30): AKAP12, ALDOC, ANKZF1, BHLHE40, BNIP3L, CITED2, EFNA3, ERO1A, ETV5, FOS, GGT7, GLRX, HSPA1A, HSPB1, IDS, INHA, JUN, KLF7, NFIL3, P4HA2, PDGFRA, PDK3, PLK3, PPFIA4, PRDX4, PRKAA2, PTGS1, PTPRN, SLC25A24, VEGFA

Column: jitc-2022-004527supp003.xls-GLYCOLYIS-Ensembl_gene_id; jitc-2022-004527supp003.xls-GLYCOLYIS-GeneIdentifier
Genes (27): AGRN, ANKZF1, BIK, CAPN5, CHPF, CHPF2, CITED2, ECD, EFNA3, ERO1A, GALK2, GLRX, HOMER1, MERTK, NDUFV3, P4HA2, PDK3, PKM, PLOD1, PPFIA4, PYGB, SLC16A3, SLC25A10, SLC35A3, SPAG4, TPST1, VEGFA

Column: jitc-2022-004527supp003.xls-EMT-Ensembl_gene_id; jitc-2022-004527supp003.xls-EMT-GeneIdentifier
Genes (21): BASP1, CALU, FN1, GADD45A, GEM, JUN, LAMC2, LOXL2, P3H1, PCOLCE, PDLIM4, PLOD1, PLOD3, SAT1, SCG2, SERPINH1, TGFB1, TGFBR3, THBS1, TNFRSF12A, VEGFA

Column: jitc-2022-004527supp003.xls-CHOLESTEROL_HOMEOSTASIS-Ensembl_gene_id; jitc-2022-004527supp003.xls-CHOLESTEROL_HOMEOSTASIS-GeneIdentifier
Genes (14): ACSS2, ALDOC, CBS, CYP51A1, FADS2, GNAI1, JAG1, LGALS3, LSS, NFIL3, PDK3, SREBF2, STARD4, TNFRSF12A
